Paper: PMC6043663
Source: Rummagene, which extracts columns of genes from supplementary tables. Genes are given as human symbols even where the study used another organism, and not in the table's order.

Column: Data_Sheet_1.docx-0-Genes
Caption: sequencing in 25 individuals (4.2%), where two individuals had two different variants. Eleven variants (**1**)  Click here for additional data file
Genes (9): CHRNA2 CHRNA4 CHRNB2 DEPDC5 GRIN2A GRIN2B KCNQ3 KCNT1 SCN9A

Column: Data_Sheet_1.docx-1-Gene
Caption: sequencing in 25 individuals (4.2%), where two individuals had two different variants. Eleven variants (**1**)  Click here for additional data file
Genes (6): CHRNA2 CHRNA4 CHRNB2 DEPDC5 KCNQ3 KCNT1

Column: fneur-09-00515.nxml--Gene
Caption: A total of **2**  The clinical phenotypes and characteristics of patients presented with pathogenic or likely pathogenic variantsSCN1APRRT2CHRNA4DEPDC5PCDH19SLC2A1
Genes (6): CHRNA4 DEPDC5 PCDH19 PRRT2 SCN1A SLC2A1
